Paper: PMC11693566
Source: Rummagene, which extracts columns of genes from supplementary tables. Genes are given as human symbols even where the study used another organism, and not in the table's order.

Column: CPR-58-e13735-s001.docx-0-Marker
Genes (5): CD34, CD44, MCAM, NT5E, THY1
